Paper: PMC6912721
Gene lists read by software from the paper's tables and supplementary files (Rummagene). Names were converted to human gene symbols, whatever the organism studied; row order is not kept.

Column: jcm-08-01927.nxml--Gene_Intergenic_Region
Caption: F production and modulation, such as BLC11A, HMIP and KLF1. This is demonstrated in **Table 3**  Top 10 gene-phenotype interactions with the highest IthaScore. “Phenotype ID” column represents the identifier assigned to each phenotype throughout this workBCL11AHBS1L-MYBKLF1HBG2HBE1UGT1A1HBG1HBD-HBBP1LCRB
Genes (6): BCL11A, HBE1, HBG1, HBG2, KLF1, UGT1A1
